Paper: PMC6111005
Gene lists read by software from the paper's tables and supplementary files (Rummagene). Names were converted to human gene symbols, whatever the organism studied; row order is not kept.

Column: v1.xml-Table_2-SRE_1stNeighborGene
Genes (7): YY1, FAM174B, FAF1, FICD, NIBAN1, CEP152, EDARADD
